Paper: PMC10017798
Source: Rummagene, which extracts columns of genes from supplementary tables. Genes are given as human symbols even where the study used another organism, and not in the table's order.

Column: 41598_2022_26776_MOESM3_ESM.xlsx-B7-1-Supplementary_table_2_Differential_analysis_corresponding_to_each_B7_family_member_in_LUSC; 41598_2022_26776_MOESM3_ESM.xlsx-B7-2-Gene; 41598_2022_26776_MOESM3_ESM.xlsx-B7-DC-Gene; 41598_2022_26776_MOESM3_ESM.xlsx-B7-H1-Gene; 41598_2022_26776_MOESM3_ESM.xlsx-B7-H4-Gene; and 5 more
Caption: analysis corresponding to each B7 family member is deposited in Supplementary table 1 and **2**  Supplementary Table 2
Genes (174): ACACA ACVRL1 ADAR AKT1 AKT2 AKT3 ANXA1 ANXA7 AR ARID1A ASNS ATM AXL BAK1 BAP1 BAX BCL2 BCL2L1 BCL2L11 BECN1 BID BIRC2 BRAF BRCA2 CASP3 CASP7 CASP8 CASP9 CAV1 CCNB1 CCND1 CCNE1 CCNE2 CD274 CDH1 CDH2 CDH3 CDK1 CDKN1A CDKN1B CDKN2A CHEK1 CHEK2 CHGA CLDN7 COL6A1 COPS5 CTLA4 CTNNA1 CTNNB1 DIABLO DIRAS3 DVL3 E2F1 EEF2 EEF2K EGFR EIF4E EIF4EBP1 EIF4G1 ERBB2 ERBB3 ERCC1 ERRFI1 ESR1 ETS1 EZH2 FASN FN1 FOXM1 FOXO3 G6PD GAB2 GAPDH GATA3 GSK3A GSK3B HSPA1A IGFBP2 INPP4B IRS1 ITGA2 KDR KEAP1 KIT KRT5 LCK LCN2 MACC1 MAP2K1 MAPK1 MAPK14 MAPK9 MET MRE11 MS4A1 MSH2 MSH6 MTOR MYC MYH11 NAPSA NF2 NFE2L2 NKX2-1 NOTCH1 NRAS NRG1 PARK7 PARP1 PCNA PDCD1 PDCD4 PDK1 PEA15 PECAM1 PGR PIK3CA PIK3R1 PIK3R2 PRDX1 PREX1 PRKAA1 PRKCA PTEN PXN RAB11A RAB11B RAB25 RAD50 RAD51 RAF1 RB1 RBM15 RICTOR RPS6 RPS6KA1 RPS6KB1 RPTOR SCD SERPINE1 SETD2 SMAD1 SMAD3 SMAD4 SNAI1 SQSTM1 SRC SRSF1 STAT5A STK11 STMN1 SYK SYP TFRC TGM2 TIGAR TP53 TP53BP1 TP63 TSC1 TSC2 TUBA1B TYMS VHL WWTR1 XBP1 XRCC1 XRCC5 YAP1 YBX1 YWHAB YWHAE YWHAZ

Column: 41598_2022_26776_MOESM3_ESM.xlsx-B7-H2-Gene
Caption: analysis corresponding to each B7 family member is deposited in Supplementary table 1 and **2**  Supplementary Table 2
Genes (148): ACACA ACVRL1 AKT1 AKT2 AKT3 ANXA1 ANXA7 AR ASNS ATM BAK1 BAP1 BAX BCL2 BCL2L1 BCL2L11 BECN1 BID BIRC2 BRAF CASP7 CASP8 CAV1 CCNB1 CCND1 CCNE1 CCNE2 CDH1 CDH2 CDH3 CDK1 CDKN1A CDKN1B CHEK1 CHEK2 CLDN7 COL6A1 CTNNB1 DIABLO DIRAS3 DVL3 EEF2 EEF2K EGFR EIF4E EIF4EBP1 ERBB2 ERBB3 ERCC1 ERRFI1 ESR1 ETS1 FASN FN1 FOXM1 FOXO3 G6PD GAB2 GAPDH GATA3 GSK3A GSK3B HSPA1A IGFBP2 INPP4B IRS1 ITGA2 KDR KIT LCK MAP2K1 MAPK1 MAPK14 MAPK9 MET MRE11 MS4A1 MSH2 MSH6 MTOR MYC MYH11 NF2 NKX2-1 NOTCH1 NRAS NRG1 PARK7 PCNA PDCD4 PDK1 PEA15 PECAM1 PGR PIK3CA PIK3R1 PIK3R2 PRDX1 PREX1 PRKAA1 PRKCA PTEN PXN RAB11A RAB11B RAB25 RAD50 RAD51 RAF1 RB1 RBM15 RICTOR RPS6 RPS6KA1 RPS6KB1 RPTOR SCD SERPINE1 SETD2 SMAD1 SMAD3 SMAD4 SNAI1 SQSTM1 SRC SRSF1 STAT5A STK11 STMN1 SYK TFRC TGM2 TIGAR TP53 TP53BP1 TSC1 TSC2 TUBA1B VHL WWTR1 XBP1 XRCC1 XRCC5 YAP1 YBX1 YWHAB YWHAE YWHAZ

Column: 41598_2022_26776_MOESM3_ESM.xlsx-B7-H3-Gene; 41598_2022_26776_MOESM3_ESM.xlsx-B7-H6-Gene; 41598_2022_26776_MOESM2_ESM.xlsx-B7_1-Supplementary_table_1_Differential_analysis_corresponding_to_each_B7_family_member_in_LUAD; 41598_2022_26776_MOESM2_ESM.xlsx-B7_2-Gene; 41598_2022_26776_MOESM2_ESM.xlsx-B7_H2-Gene; and 3 more
Caption: analysis corresponding to each B7 family member is deposited in Supplementary table 1 and **2**  Supplementary Table 2
Genes (170): ACACA ACVRL1 AKT1 AKT2 AKT3 ANXA1 ANXA7 AR ARID1A ASNS ATM AXL BAK1 BAP1 BAX BCL2 BCL2L1 BCL2L11 BECN1 BID BIRC2 BRAF BRCA2 CASP3 CASP7 CASP8 CASP9 CAV1 CCNB1 CCND1 CCNE1 CCNE2 CD274 CDH1 CDH2 CDH3 CDK1 CDKN1A CDKN1B CDKN2A CHEK1 CHEK2 CHGA CLDN7 COL6A1 CTLA4 CTNNB1 DIABLO DIRAS3 DVL3 E2F1 EEF2 EEF2K EGFR EIF4E EIF4EBP1 ERBB2 ERBB3 ERCC1 ERRFI1 ESR1 ETS1 EZH2 FASN FN1 FOXM1 FOXO3 G6PD GAB2 GAPDH GATA3 GSK3A GSK3B HSPA1A IGFBP2 INPP4B IRS1 ITGA2 KDR KEAP1 KIT KRT5 LCK LCN2 MACC1 MAP2K1 MAPK1 MAPK14 MAPK9 MET MRE11 MS4A1 MSH2 MSH6 MTOR MYC MYH11 NAPSA NF2 NFE2L2 NKX2-1 NOTCH1 NRAS NRG1 PARK7 PARP1 PCNA PDCD1 PDCD4 PDK1 PEA15 PECAM1 PGR PIK3CA PIK3R1 PIK3R2 PRDX1 PREX1 PRKAA1 PRKCA PTEN PXN RAB11A RAB11B RAB25 RAD50 RAD51 RAF1 RB1 RBM15 RICTOR RPS6 RPS6KA1 RPS6KB1 RPTOR SCD SERPINE1 SETD2 SMAD1 SMAD3 SMAD4 SNAI1 SQSTM1 SRC SRSF1 STAT5A STK11 STMN1 SYK SYP TFRC TGM2 TIGAR TP53 TP53BP1 TP63 TSC1 TSC2 TUBA1B TYMS VHL WWTR1 XBP1 XRCC1 XRCC5 YAP1 YBX1 YWHAB YWHAE YWHAZ

Column: 41598_2022_26776_MOESM3_ESM.xlsx-B7-H5-Gene
Caption: analysis corresponding to each B7 family member is deposited in Supplementary table 1 and **2**  Supplementary Table 2
Genes (152): ACACA ACVRL1 ADAR AKT1 AKT2 AKT3 ANXA1 ANXA7 AR ASNS ATM BAK1 BAP1 BAX BCL2 BCL2L1 BCL2L11 BECN1 BID BIRC2 BRAF CASP7 CASP8 CAV1 CCNB1 CCND1 CCNE1 CCNE2 CDH1 CDH2 CDH3 CDK1 CDKN1A CDKN1B CHEK1 CHEK2 CLDN7 COL6A1 COPS5 CTNNA1 CTNNB1 DIABLO DIRAS3 DVL3 EEF2 EEF2K EGFR EIF4E EIF4EBP1 EIF4G1 ERBB2 ERBB3 ERCC1 ERRFI1 ESR1 ETS1 FASN FN1 FOXM1 FOXO3 G6PD GAB2 GAPDH GATA3 GSK3A GSK3B HSPA1A IGFBP2 INPP4B IRS1 ITGA2 KDR KIT LCK MAP2K1 MAPK1 MAPK14 MAPK9 MET MRE11 MS4A1 MSH2 MSH6 MTOR MYC MYH11 NF2 NKX2-1 NOTCH1 NRAS NRG1 PARK7 PCNA PDCD4 PDK1 PEA15 PECAM1 PGR PIK3CA PIK3R1 PIK3R2 PRDX1 PREX1 PRKAA1 PRKCA PTEN PXN RAB11A RAB11B RAB25 RAD50 RAD51 RAF1 RB1 RBM15 RICTOR RPS6 RPS6KA1 RPS6KB1 RPTOR SCD SERPINE1 SETD2 SMAD1 SMAD3 SMAD4 SNAI1 SQSTM1 SRC SRSF1 STAT5A STK11 STMN1 SYK TFRC TGM2 TIGAR TP53 TP53BP1 TSC1 TSC2 TUBA1B VHL WWTR1 XBP1 XRCC1 XRCC5 YAP1 YBX1 YWHAB YWHAE YWHAZ
